Paper: PMC5865411
Source: Rummagene, which extracts columns of genes from supplementary tables. Genes are given as human symbols even where the study used another organism, and not in the table's order.

Column: fimmu-09-00516.nxml--Protein
Caption: were acquired from UniProt. UniProt entry identifiers for the sequences were listed in Table **1**  Toll-like receptor (TLR) protein sequences UniProt entry identifiersTLR1TLR2TLR3TLR4TLR5TLR6TLR7TLR8TLR9TLR10
Genes (10): TLR1 TLR10 TLR2 TLR3 TLR4 TLR5 TLR6 TLR7 TLR8 TLR9
